Source: Rummagene, which extracts columns of genes from supplementary tables. Genes are given as human symbols even where the study used another organism, and not in the table's order.

Genes (5): IL10, IL4, IL6, IL6R, TNF
Column: main.nxml--CSF_levels_pg_mL
Caption: 14 samples were analyzed. The CSF concentrations (mean and standard deviations) are presented in **Table 3**  Concentrations of cytokines and chemokines in cerebrospinal fluid (CSF) of fibromyalgia (FM) and rheumatoid arthritis (RA) patients. Overall group differences are shown. p < 0.05 is regarded as a statistically significant difference. SD = standard deviation. IL = interleukin, TNF = tumor necrosis factor, CCL-2 = chemokine (C–C motif) ligand 2, IL-1Ra = interleukin 1 receptor antagonistIL-1βIL-8TNFIL-6CCL-2IL-1RaIL-4IL-10

Paper: PMC4372266
